Paper: PMC13419038
Source: Rummagene, which extracts columns of genes from supplementary tables. Genes are given as human symbols even where the study used another organism, and not in the table's order.

Column: NIHMS2182055-supplement-Supplemental_Table_2.docx-0-Marker
Genes (7): CD4, CD8A, IFNA1, IL17A, IL6, PTPRC, TNF
